Paper: PMC9947069
Source: Rummagene, which extracts columns of genes from supplementary tables. Genes are given as human symbols even where the study used another organism, and not in the table's order.

Column: 13402_2022_Article_738.nxml--Gene
Caption: RNA was extracted from treated cells using TRIzol Reagent (Invitrogen, Waltham, MA, USA) and **2**  RT-qPCR primersFNSNAI1SNAI2TWIST1ZEB1ACTB [26]
Genes (5): FN1, SNAI1, SNAI2, TWIST1, ZEB1
